Gene lists read by software from the paper's tables and supplementary files (Rummagene). Names were converted to human gene symbols, whatever the organism studied; row order is not kept.

Genes (2120): SETX, PRPF39, TAF5, CDC42EP4, COL16A1, MAP1LC3B, PDE2A, MCRS1, RAC3, CD164, MAML2, BUB1B, ARFGEF2, MSTN, NCKIPSD, TSC22D3, DECR2, ACTA1, DENND1B, HIC1, PEX26, DEUP1, AHDC1, SUSD6, TNFSF11, NADK2, TRAF3, DPYSL3, IP6K2, ARFGEF1, ARX, SOX13, FHL3, TGFB3, PTPN3, ANKRD12, TPP1, NABP2, ORMDL2, EPC1, CLCN1, MTMR11, CDC14A, MYOT, DENND4C, KIF13A, GFER, RPS8, PCBP4, RTN4, FGF2, USP18, SLC39A14, NDUFS5, THEMIS2, ANKRD17, LTBP1, APC2, CCP110, MOV10, RAB11FIP1, EMCN, CLOCK, DGKQ, FBXO21, CCDC47, TBX22, GNB5, AK9, SOS1, RASSF5, GSN, BET1L, RPL8, LMOD1, LRIG1, PRKCE, ZBTB21, LRRC40, MARF1, BLVRB, RBM43, STRIT1, PMEPA1, NDE1, RPL7, PLPP7, SYBU, ILK, SRPX, CD276, EIF4ENIF1, RBFOX1, PSRC1, REM1, CDCA8, CHMP1B, RPL31, INPP5D, VPS13A, AHCY, TOMM20, SKA1, POGZ, SIX4, CDK17, CACNG4, PARD6B, JAKMIP2, PPTC7, DDX6, UBE2L6, PHC3, SPG11, LONP1, TERF2, ACTN2, YWHAQ, TNFRSF11A, ANGPTL1, CD7, COMTD1, ERCC6, IL2, GNAO1, NDUFA13, HIVEP2, TRAF6, CCL20, SIRT2, MYPN, ARHGAP31, PDLIM7, MAU2, TIFA, PHPT1, IKZF5, LRCH2, MAP1LC3A, LONRF3, ADAMTS9, SGO1, TRIP12, WDR91, GNA13, TTC38, KIF18B, SPTB, TMEM132A, TCIRG1, MAPK14, BLTP1, PKNOX1, FAM81A, TAF4, GABPA, SEC24B, SART3, C1QTNF7, LRP8, PPP3R1, TSPAN7, CS, CCDC167, NDUFB6, FNDC1, CCNB3, IGSF6, GPR35, GINS1, RPS26, DOK7, STMN3, LPAR3, MPEG1, ZC3H12B, GCN1, ACP2, RPL11, CUL1, CSPP1, TJP1, RASL11B, UBE2J1, ADAM33, CENPF, KNTC1, DIRAS3, CCDC194, BPIFC, FGFR1OP2, TSPAN32, SCG3, RC3H2, ZNF703, TSC1, MARCHF8, MYG1, NUB1, PTBP1, EPHA10, ZBTB44, IRF7, CRIM1, IFT81, TLR2, CENPK, UPF2, RPS5, ADGRF5, ZCCHC17, UROD, SUPT6H, TRAK2, STK4, PIK3IP1, OGFR, RSBN1L, MBD4, RIMKLB, PSTK, TEPSIN, RNF144B, CLK1, RHOF, SDF2, CHCHD5, APOA1, PHETA1, LRRC1, MYO1C, MYOM1, PCM1, NUDT18, MEX3A, FANCI, RMDN3, LRP6, CLN6, RNF182, DGCR2, BAZ1B, EIF1AX, TRIM47, RNF170, NR4A3, ATP6V0A2, METRN, YEATS2, ABHD2, NXPH4, SARM1, MYOC, CRKL, PPARGC1B, MPDZ, HEMGN, DHX58, LVRN, GGA3, MMP23B, AFG1L, ARHGAP29, GRK3, RPL24, RPL23A, PRKAG1, PPIL1, DEPDC5, PTPN6, IFIH1, LAMA5, THBS3, SLC29A1, TTC9, GPD1, HECTD4, WDR33, IDNK, CD80, HMGN3, CHTF8, CH25H, PAIP1, GASK1A, BTRC, COMMD9, KCTD9, SPATS2, APCDD1L, CCDC28A, RIT2, FGL1, PHACTR2, RASSF2, ARID3C, GREB1, DECR1, TMEM258, PMAIP1, R3HDM4, OMG, MEX3B, SEMA3G, CTTNBP2NL, ZFYVE1, RBM12B, ZDHHC2, RPL7A, SPRTN, RPA1, MRTFB, MTCH2, ANKS1B, FAM13C, FAM174B, STX5, SRSF11, OPTN, RB1CC1, TGFBR3, PPP1R14A, USP24, SRP72, RCAN2, ARRDC4, TIMP2, TNRC6A, BTF3L4, RAB34, XPNPEP2, ELMOD1, MTX1, NECAP1, PNPLA1, KMT2E, RAI14, SHLD1, TOP2A, JPT2, SYNRG, KCTD20, PSD3, RPLP2, SEPTIN2, WWOX, SPP1, NMUR1, SCGN, PDZK1IP1, ANKRD60, KAT6A, ATMIN, URB1, MIER1, ECT2, TMPRSS2, NUP98, ADAM11, TRIM54, CCDC107, TRAF2, FAM13A, LRRC8C, SEMA4A, DVL1, FBLN1, EIF3I, METTL9, AMPD3, CHCHD7, TP63, CD6, NEXN, LLGL1, DPM1, CILK1, COL21A1, CLIP2, EIF3B, PLGRKT, ARHGEF18, MYH7B, SHISA3, KANSL1L, PLCXD2, BMPER, BFSP1, ARID4B, NUSAP1, CTSB, ACOT7, ATP5MK, DRAM2, MAN2A2, IL13RA1, ITGAE, UBA52, NGF, IRAK2, SNRPF, SDHAF2, RAB3GAP2, SLC9A6, PRPF6, COL3A1, STMP1, SYT1, EVL, ZNF366, SMYD1, VPS18, CRACR2B, BDP1, RPL35, GALNT12, SIPA1L1, FJX1, LONRF2, PDPN, HECTD1, NACA, SPR, GNG7, SYCP2, NCSTN, NUP214, FOXM1, KAZALD1, LMNB2, LAMTOR2, TTC32, ZNRF2, E2F1, RPL36, ITFG1, USP40, GSDMA, ASPM, NUMB, CGAS, SAGE1, MRPS15, SRRM4, SPTLC2, NSD3, HS3ST5, COXFA4, TLR7, NLRC3, CEP104, RPAIN, WDR48, SHC1, SERPINF1, ATP5MC3, BFAR, MGST3, LAMB1, SNX10, SYNE1, TMEM192, LRRN2, PXDN, PAPOLA, RPL19, VCAM1, CD47, PALS1, CTSS, ACER2, C1QA, MYLK3, PAPLN, EMILIN1, HECW1, LGR5, FHAD1, YBX1, CREB5, CD5, STMN2, RPL30, TMEM106A, IL12RB1, PRDX4, MRPL43, UBP1, GAP43, STX17, RAB22A, CCR6, MCM4, C3AR1, SLU7, SUDS3, SCAF8, URM1, ABCB8, RD3, MDK, PRSS23, FBN2, STAC, CCDC88C, PER2, P2RX4, DBR1, MADD, ANKS4B, RPS16, GPC5, DUSP10, RIGI, NUDT7, CYLD, ADAP2, NT5DC3, RPS2, LYST, GPRIN3, USP32, RACK1, NHLRC3, VTN, CBLN4, SBNO1, FBH1, CXCL8, LARP4, NFIL3, SMPD4, SLAIN2, CRMP1, CCL22, FCSK, MAD2L1, CD3E, TMEM242, SPSB4, CRYAB, HMGN5, SLITRK2, PLK1, IGF2BP3, CDT1, MLKL, TBC1D30, PPM1K, MTX2, CNOT9, ELMOD3, STK32C, ANKLE2, ADAMTS3, VCAN, DIP2B, THOC7, TADA3, PTDSS2, POLR2L, MCF2L, TSR3, ADAMTS19, SEMA6A, HIGD2A, CENPX, NKTR, DAPK1, PIP5K1B, PIF1, UCHL5, KIF14, GPR148, ELL, STK26, DDX60, MIEF2, ZC3H11A, PDK4, DENND2D, YTHDC1, CARS1, NDUFV1, SYNJ1, MYO1A, MN1, SPAG5, PYCR1, NICN1, RBM38, TMCC3, EFCAB3, PPIB, FKBP15, DRAP1, SLC6A8, PEX5L, GTF3C4, PIMREG, TLL1, RANBP9, L3MBTL3, MTUS2, C1QTNF2, TSPAN13, TBL1XR1, INTS4, NXPH1, ING5, FOXF2, SRGAP2, SLC43A2, LGI1, ACKR2, CASQ2, RBBP6, CRY2, CENPW, STOML1, B3GNT9, KLHL8, FBXO32, NR4A1, EEF1D, UFSP2, RPS7, UBR5, CPT1A, PRSS35, PML, SBNO2, B2M, RPL34, ELAPOR2, DNTTIP1, PIGY, MYOM2, LACC1, ACOT8, RUBCNL, TCTA, SMOX, COL15A1, ITSN1, MKNK1, COL26A1, CACNG1, NR1H3, ZBTB11, LRP5, SORCS2, MAP2, MXD3, DUSP5, RSRP1, DYNLT1, VPS13D, MTHFD1L, OSGIN1, ADPRS, TNNC1, MARCHF6, CHD3, PDPK1, KCNJ2, CDH11, OMD, USP25, RPL12, RADX, TNFAIP6, ZBTB43, SYT11, LIMCH1, GPHB5, ZC3H12C, DCBLD1, GABRA4, BEND7, SH2D2A, RCSD1, RNASET2, CDC42SE1, SMOC2, CHRNA4, RPS28, FADS2, CARD19, EPC2, KCNN3, KLHL11, BRCA1, BATF3, MILR1, ENDOV, UBA2, PRKG2, MB, ARHGAP8, MDM4, CD82, CASD1, RBPJ, CDCA7L, TRIM24, SUCNR1, CBX2, POPDC1, UBN1, HPS5, VPS33B, UBE3A, PIK3C2A, SPRING1, TOR1B, B3GALT1, LRATD2, AK5, URI1, SYCP1, PTGFR, SOX11, KLHL31, GPR107, GIGYF2, IFITM1, FOXN2, RPL18A, PEX13, RCBTB2, CLP1, XPC, OGT, AGO3, SYTL4, SEL1L, RPL14, NCOR1, ANXA6, CDA, RABEPK, EDAR, TDRD7, LMO1, REL, NDUFA6, ITPKA, SCARB2, ZBTB47, SNX29, SFXN2, PLD1, MAP2K5, FBXW11, SOWAHB, TENT5C, ANKRD13B, NRGN, EPB41L5, POMK, FMNL3, LY75, SLC45A4, COP1, PLCB1, PTPN21, SCRIB, MYBPC1, TRARG1, TAX1BP1, HPS1, MYLK4, SOX2, FOXJ2, CEP350, PPM1F, RPL36A, TASOR2, GAK, TAS1R3, KCNRG, TRPC3, WWC2, TMEM123, IL13RA2, FRMPD2, FOXN3, WDR89, MGLL, ECHS1, LATS1, ABRAXAS2, PROC, KCNF1, CASP7, CCDC117, DBN1, N4BP1, POU2F1, KIF23, BLOC1S2, TRIM33, PDZRN4, LRRC38, MCTP1, DMGDH, N4BP2L2, USP31, SMARCA2, SMAD9, SEC11A, KLHL28, GBE1, DUSP7, RAB32, TIPE1, PPM1A, CTSK, MARCHF1, METTL4, CIAO1, DMC1, CDCA3, STX19, CTDSPL, PRR11, LINGO1, IRF2, FAM13B, CD274, DRD3, TCP11L1, TTYH3, FA2H, C1QTNF6, MPND, SH3TC2, TRPC1, MAFK, MAP3K7CL, MTMR10, ITGA2B, BRINP3, TSPAN8, SYNE2, JADE2, NRP2, PDZD2, DNMT3B, DMTF1, ECM2, ZHX1, TNPO1, GPATCH2L, PACSIN1, UNC93B1, PLIN2, JMJD6, TMPRSS7, MTMR3, CAVIN4, NUDCD2, PHF12, SCUBE1, ALDH5A1, TMX1, UBXN7, RIF1, ARL16, MLLT10, RPS25, ABCA1, CDS2, TCF7L1, CCN3, GLT8D2, TTK, KDELR3, ZP1, CRISPLD1, USP6NL, HEATR5B, ZC2HC1A, MAPK8IP3, DNASE2B, SPC25, AFF4, PEX14, IQCE, DENND4A, TNKS, ATP5MG, REXO1, RPL21, MSC, PDXDC1, IFNGR1, LATS2, KBTBD2, ACSL4, PARVB, CXCR6, ITGB4, GNS, PABPC1, SERF2, AFF1, NMI, MIDEAS, MMP11, SUGT1, ATP6V1A, SDHD, C1S, CCDC50, HELZ2, UBQLN1, WBP1L, HTRA3, ANKFY1, C1QB, MYO18B, RPS24, NCAN, CHST2, MTSS2, DNAJC13, TSC2, NDUFB9, QSER1, SEPTIN4, PHEX, ELF2, GLYCTK, CDC20, EVI2B, SP7, CLN8, BRAF, CDK11A, ASH1L, DDX3X, SGMS1, FKBP1A, PTTG1, NBR1, STARD3NL, PANX1, TRAF5, ABTB1, PDGFA, ITPRID2, MTHFD2, CTNNBIP1, RAD51, IGFBP7, PLOD1, ATXN7L2, LRP3, BASP1, TNFSF10, PROK2, PDXK, PSKH1, SENP7, WDFY2, SLCO2B1, NDUFV2, OPLAH, IRF1, GPBP1L1, LMBRD1, GMPPA, RPL32, TMEM106B, E4F1, MOV10L1, PLAC8, MRPL51, POLR3D, EI24, SLC60A1, KLHL41, LRRC7, ZNRF1, FAIM, KIF18A, PWWP3A, RGS14, TBC1D15, RUSF1, ANKRD24, CACFD1, MAFG, GID8, WDR82, LRG1, RBM5, RCC2, SPI1, FLT1, DIRAS2, HSPB1, WDFY3, EPHX4, PTGES, FLAD1, IFITM2, PTPN4, SNX3, PPP1R16B, C2CD5, PCSK1, HSCB, CD226, DYNC2H1, MAN1B1, COPS5, GMPPB, HS3ST4, ITGBL1, ZNF318, NPNT, SEC16A, TXLNB, ATP5IF1, CDK12, TM7SF3, FADD, RFX7, PPP1R15B, NCAPG, UTRN, ECD, HYPK, CHD2, PPP1R26, ARG2, TNS3, RFTN2, MRPL30, TRDN, PGAP2, EP400, GPR82, CFL2, KCNG1, PLIN1, KNDC1, MORN4, STAB1, MGA, SND1, BLTP3A, ABLIM1, CSRNP3, MRPL54, ECE2, DLGAP3, MCF2L2, CLIP1, SLC38A2, INSR, PCBD2, TDRD6, UBE2C, TNNC2, PITPNM2, RPS4X, RASAL2, BEND6, SLC23A2, ZNF507, CALM2, IRAG1, PIKFYVE, NOX1, TOR4A, SYDE2, RPL3, DNAJC5, LTN1, RNF122, TXNDC5, JADE3, ALYREF, LARP1B, PARP10, TIMM50, RTKN, NUP210L, ALPK3, SLF2, CIPC, TRIM14, BLVRA, DGKK, SLC25A5, PXK, NPR3, IGF1, RPS3A, COL10A1, NPW, RBSN, PLXNC1, FFAR4, TM9SF4, CDC45, RPAP1, C1QC, RPS13, FMR1, MTA2, LY86, STAM2, ESYT1, MED1, RGS6, RANBP3, KMT2C, PRRT1B, ANLN, ADM, ATPSCKMT, XKRX, MVB12A, HGF, INHBA, RRH, CHD7, BOK, NTRK2, IQGAP3, MFSD1, FKBP3, AKAP12, EIF3M, CCL19, ASPN, CORO6, ARRDC3, B3GALNT2, EIF3D, NSD1, TGFBRAP1, MED17, MDN1, ELOVL7, RPLP1, CSF1R, TPM1, AURKA, PCNX1, FNBP1L, RGS1, KATNIP, KCNT1, SERPING1, CROCC, ATP10D, CRPPA, BICC1, RPL29, ATP6AP2, SPOCK2, SLC12A2, UVRAG, USP13, VASH2, ECSCR, PHC2, EPHB1, DNASE1L3, IL22RA2, AKAP14, DGLUCY, COL1A1, ACP6, MPC2, ZNFX1, LAMA3, TCF12, SRPK1, ATP5MF, IDH2, PTGR2, FRS2, RAPGEF2, COL5A3, ZZEF1, CD40LG, MAML1, ADAR, TMED8, DSTYK, MORC3, PPIA, STMN4, APOBEC1, SMG7, CD58, SGSM2, OTOGL, LLGL2, FHIT, ANKRD33B, GPBP1, NUDT9, PGBD5, RPL27A, HSPB3, WBP1, MAP3K2, NF1, WHAMM, SMG5, HAP1, CMTR1, LIMS1, SYNGAP1, MITD1, TFPI2, SERINC1, C7, NSUN4, PPOX, KIF2C, TRIM71, DCX, C2CD3, AZIN2, LRRTM3, TRIM3, NLGN4X, TET2, SYCP3, RPL15, DIXDC1, SMIM14, SYNPO2L, CMTR2, SF3B1, GPR55, PIEZO2, MTMR6, WIPI2, GINS2, BABAM1, ABHD11, TFEC, CDKN2C, NSG1, MMAA, TOP1MT, PHKA2, STRIP2, BCL2L15, AGR3, CHEK1, FHOD1, ATP5MC1, RRAGD, JMJD1C, PHLDA1, HPGDS, RAB44, IGDCC3, MTURN, COL13A1, SLC30A1, RAPGEF6, UBXN10, MRC2, HES6, ATP5F1D, AGT, RASGEF1B, ATAD2B, ITSN2, GOLGA3, KPNA2, GPATCH1, MICOS13, ACAA1, DLL4, MPV17L, TRANK1, P2RY12, CCND1, STMN1, HYCC2, MYD88, ECRG4, AAAS, MDM2, ST3GAL2, ANKRD10, FEZ1, APBA1, DYRK2, CCDC124, IGF2R, OSBPL10, GSS, HSPH1, ALB, TNNI1, ACAT1, PCDH11X, FBXO46, ADPRM, DDA1, GDAP1, P3H1, AP3D1, ULK3, RPL10A, CLCN6, RAD54L2, ANKRD44, STAC3, NCOA2, DCP1A, CKMT2, RACGAP1, CHORDC1, SELENOM, MKRN1, SGCD, UBR4, FBXO31, TLE2, EPSTI1, PCOLCE2, RBM33, CELF1, MED13L, CAPN3, RAB21, DENND3, NR2F6, TRMT9B, SOCS1, ACTL6A, FAM180B, CDK5R1, EVI5L, IL17RA, CKAP4, CSPG4, RPS11, HMGXB3, HIPK3, BCAN, PDGFRL, ATP10A, NPC1, ARHGEF26, DLG1, CACNG3, RNF208, PIN4, ENY2, NFAM1, MAP3K8, MED15, TUBB, GYG1, ANAPC11, NT5C3A, TOP1, SLC39A13, UHRF1, MMP2, ILRUN, TTF2, EIF3F, ADGRL4, CEPT1, HPGD, CHST1, SV2C, P2RY14, ADORA2A, RPL27, WBP2, FKBP5, NCAPH2, ZBTB38, PPM1L, ENDOU, CFAP97, RASSF8, DCAF1, ASCL1, MYCBP2, OLFML3, HASPIN, FLI1, CHRNB2, ATP9A, TRIM25, CROT, SLC10A4, USP28, DNAJB9, DMXL1, SLC25A3, COL4A4, QRICH1, ALMS1, PEDS1, LMOD3, RAB27B, EIF3A, CX3CL1, KLHL15, RBM47, DKK2, SLC9A9, WAPL, CERS3, TUT4, GNG10, PITHD1, TIMM21, DQX1, NAA25, ZFYVE21, PKIG, NTN4, CCDC80, FBXW8, KCNK5, NCF2, TIMP3, DCN, MIOS, PEX7, PRKCB, LDB3, RDH10, SPPL2A, DGCR8, PLBD1, SLC4A4, RNF207, BHLHA15, LRRFIP1, CENPN, POLDIP3, CD151, NPAS2, NET1, GAPVD1, KCTD2, ATP5MJ, INO80, HMG20B, NISCH, FAAP100, LPIN1, CFLAR, ERN1, UST, THRAP3, ORC1, TTF1, TLR4, SMCHD1, FZD4, G0S2, BCL2L14, CD22, SON, OSTN, ARMC9, ANXA13, RPL22L1, CEP83, FAM171A2, XPO1, TLR3, KIF11, TNNT3, CCND2, TNFSF15, SYPL2, TNNT2, MRPL33, ALOX5, DNAJB4, UPF1, OTUD4, PI15, AK1, MFAP3, PRR5, PDE4C, NFYA, IL4I1, MYSM1, ZRSR2, NELFA, TTC17, RPL39, IFNAR2, DCLK3, RHBDD1, ROCK1, NSFL1C, DOK4, NBEAL1, DCXR, LCOR, GALNT15, SNAI2, AZIN1, ABCB6, BMP1, GRAMD4, ARHGAP26, XPO6, RC3H1, MPHOSPH8, RPL4, B3GAT1, FLRT2, HELZ, CDH26, TBC1D4, MGAT3, CPD, TMEM50B, PLEKHF1, ATOX1, ATP2A3, PTPN7, ZMYM4, ADAMTS7, NAMPT, ELN, B3GAT3, MIS18BP1, LIMK2, PPP1R9A, MLLT11, SLC25A32, DTYMK, ATP5F1E, ACTR6, CFH, PIK3CG, SETDB1, CHP1, FGD6, BTK, UAP1, RPRD1A, SLX9, UBXN11, SLC30A10, ANKZF1, ATG13, NCOA6, SLC25A4, SHISA5, DIAPH3, FKBP4, JAM2, PTPRU, YWHAH, FYCO1, SAMD14, COL4A1, NR1D2, CCDC186, TNKS2, LACTBL1, GRIK1, RPL38, NUP133, TMEM98, LMO2, RPS10, HSPA4L, ARF5, OGA, SLC35G2, RNF135, MIS12, PIGC, LACTB, THY1, STX3, JPT1, CPLANE2, CBFB, KIF1A, ADAM23, TMEM150C, SLC1A4, ESRRG, LITAF, GJA1, RPL22, WNT1, TP53I3, TNNI2, PLAGL1, MAP7, CNTNAP2, MYOZ2, GCLC, FKBP10, FOXO4, BAG1, DMAC2L, HSPA4, HECA, SIN3B, EDN1, LRP4, SSBP4, EIF2AK2, CRACR2A, NPRL3, BAK1, RNF145, CLVS2, GCAT, CXCL12, HEATR1, FNDC3A, TAOK1, LRRC8A, PRKD3, TRA2A, RPS27A, CD86, STAG2, SLC5A3, ARHGAP17, COL9A3, FREM2, SHISA2, PEAK1, PLEKHG5, PPP4R2, RICTOR, CNOT1, RSAD2, RPL35A, SLC25A29, HMMR, SDC4, RPS3, RPS15A, NDUFS3, PARK7, PRMT7, RPL17, ARL6IP4, RAB27A, EEF1A2, GDF7, LAMP1, TMEM154, SMG1, ZNF638, DOCK9, APOBEC2, TLK2, CCNA2, KDR, MFAP2, RBL1, EIF3E, FZD2, EGR3, EDRF1, RPS27, MYOZ1, SMPDL3A, INTS8, GLG1, USP34, CCDC77, EXD1, RPL5, RELN, MSL2, MELTF, NMT2, VWA3A, ANKRD39, CENPO, P2RX7, OST4, DDHD1, MTERF3, MSI1, JTB, DNAL1, NDUFB1, COXFA4L2, RNF114, UNK, SPSB1, NME4, MYL10, COL1A2, PHTF2, LONRF1, RBM6, CDC50A, IL22, AKAIN1, SNAP47, USP43, LIMD2, KIAA1549, SH3PXD2A, PRR7, NSMCE1, RSPRY1, SLC9A4, CDK5RAP3, SLN, NCF4, SEC61G, LUM, VPS39, RGS10, MIER3, ALDOC, TGDS, EXOC3, ABCA7, GM2A, FXYD6, KY, ANKRD6, CHRM2, NLRC5, AS3MT, LDHB, CERT1, SYNDIG1L, NDC80, ZNF217, TMEM198, ST6GAL2, APAF1, NDUFA12, PNPLA2, MTM1, ELK4, PRELID2, NT5DC2, RPS14, RAF1, KLHL4, GPRIN1, RNF213, NFRKB, DNAJC12, LCP1, NEUROD1, GCH1, RALGAPB, TBK1, GPR65, ADI1, PALD1, BBX, PEX1, CR1, XKR4, PKD1, FAM135B, IL23R, CDK1, ENTREP3, PHF20L1, DGKD, EIF3L, GRK2, CX3CR1, BIRC6, ZFYVE26, DPM3, HSP90AA1, CRBN, TIGD5, GNG4, SFXN1, HSPG2, DNAH3, RPS12, VSTM2L, ATXN10, EIF3H, MAP4K3, RND2, MC5R, STAT1, MKKS, SHROOM3, NABP1, CIT, CALCOCO2, CAMK2A, EFNA2, NFKB1, MEMO1, UBE2T, TMEFF1, CRAMP1, SRSF5, TXNRD1, H6PD, TKFC, ANKRD1, ITPR1, KIFC1, GAPDH, PCP4, ST3GAL6, TERF1, VIPAS39, PHLPP1, NKX3-1, RPS20, BTAF1, LIPT1, USP4, RIC1, SYAP1, PCCB, EOGT, ZC3H7B, ZBTB18, RPS17, FEV, GIPC2, EEF1A1, EFL1, CLNK, HTR1D, BBS12, TPRA1, PARP9, LRRC17, NFAT5, FDXR, KDM6A, DUSP23, CMPK2, CPLX1, RAMP2, COL28A1, IGF2BP2, SFMBT1, NMD3, ULK2, RNF6, SNAP23, ITGA7, PCDH17, COMMD2, LCMT2, BRWD1, TAF15, ADAMTS12, MYL1, ARHGAP5, ITGA10, APELA, NDUFS2, LSM6, SFRP1, TNFSF4, N4BP2, SMURF2, CKMT1A, SLC38A6, SGCA, RASSF10, ZBTB34, MATR3, NRG3, PPFIA4, TMEM71, COL5A1, ZBED1, C1QTNF4, PRKCD, NCKAP5L, CTSL, DRAM1, METTL21C, PSTPIP1, NCOA7, ATP5PB, RNF19A, TMEM273, LY96, PID1, REEP2, OGN, SPON2, RAB9A, RNF216, HTT, QKI, CKS1B, GSE1, C1R, HHATL, OIP5, TTC3, DOCK10, KDM3B, MKLN1, SBF1, GJA4, RPLP0, ETV7, ZBTB16, NECAB3, COASY, MAPK13, ANGPTL4, RHOV, RBBP5, ITGB2, CHRNA10, USP54, CARNS1, COL4A2, FOXRED1, RPL13, PCGF5, CREBRF, YBX3, SAMHD1, PYURF, COL8A1, SZT2, PRMT8, KRT23, METTL13, LRIG2, RTEL1, SMURF1, NAXE, OLFM1, DERL3, TPI1, TNIP2, PDZK1, STAT2, BTBD9, GPM6B, REV3L, CD34, TPM4, HDAC9, KAT7, DTX3L, CBX7, RPS6KB1, INPP5F, DYDC1, P2RX1, TAFA5, REV1, ARL9, ATXN3, AGTR2, GADD45A, VWF, CEP152, ATXN7L1, VANGL1, HLF, RECQL5, ESPL1, GUCY1A2, NPPC, WDFY1, RPS15, CDC42BPA, RPL26L1, SCUBE2, CTNND2, RHEX, MLLT1, GPATCH11, TSPO, OXCT1, MORC2, NPM1, DPT, GNG2, PIAS1, UNC119, CIDEA, SPARC, CADM3, LAMB2, PIK3R5, NDUFS6, IL6ST, MOCS1, CHCHD6, PPP1R12B, VSNL1, EFHD1, NIPSNAP1, IGFBP3, TACR3, POLH, RAB31, NEIL3, CKAP2, SMPX, PPP6R2, GPR160, EIF3G, SIGLEC1, CBLIF, AEBP1, SERPINE2, TMEM201, CCNI, NDUFB8, DNAJA1, NIBAN1, NTN1, SLC25A36, NEU2, PAPOLG, CRTC1, CHKB, SHISAL2A, PDCL3, FKBP1B, SPOCK3, STING1, RTN4RL1, MYL3, EPS8, DEPDC1, CAMK1, PPP1R3D, NFU1, INHBB, FOXK1, SALL1, SCN2B, MYL6, TAFA2, AIG1, ENPP2, NIPSNAP2, PCSK2, HTR2B, CADM1, HBS1L, JADE1, RPL6, LBH, AFTPH, TMEM161B, NEK2, MARCO, MAP3K14, CASZ1, GOSR1, CDH18, MAFB, IFI35, TMEM97, STK10, PSME4, PPARGC1A, ROMO1, ASB2, RNFT1, TMEM140, VASH1, SOX4, GNB4, RPL9, MCM9, ST8SIA2, GTPBP4, PPP1R13B, NEB, SBK1, SCPEP1, KCNN2, APLN, EZH2, RCN1, BRAT1, DOK2, LIPA, AKAP10, DONSON, CCN4, RAPGEF4, WARS1, BOLA3, GARRE1, ZCCHC2
Column: DataSheet_2.xlsx-VN1203_Lung_2_dpi-genes
Caption: analysis. All DE genes for both VN1203 and BC500 experiments can be found in **Supplementary File 2**  Click here for additional data file

Paper: PMC8602823 (part 1 of 4)
